Paper: PMC8373710
Source: Rummagene, which extracts columns of genes from supplementary tables. Genes are given as human symbols even where the study used another organism, and not in the table's order.

Column: v1.xml-Table_1-Gene
Genes (13): CFAP107, BTNL2, ANXA11, CCL24, HLA-DRB1, HLA-DQB1, HLA-C, AADACL3, LILRB4, CYP27B1, DBP, IL23R, MAGI1
